Paper: PMC9856581
Source: Rummagene, which extracts columns of genes from supplementary tables. Genes are given as human symbols even where the study used another organism, and not in the table's order.

Column: cancers-15-00342.nxml--Symbol
Caption: result, we obtained a list of potential compounds and their target genes (shown in **Table 1**)  Predicted compounds and rank of the selected genesAKT1TP53BORTEZOMIBEGFRIBRUTINIBSUNITINIBFYNJUNSRCBOSUTINIBGEMCITABINE
Genes (6): AKT1, EGFR, FYN, JUN, SRC, TP53
